Source: Rummagene, which extracts columns of genes from supplementary tables. Genes are given as human symbols even where the study used another organism, and not in the table's order.

Genes (1134): A2M, ABCC4, ACKR1, ACKR2, ACKR3, ACKR4, ACO1, ACTA1, ACTG1, ACVR1B, ACVR1C, ACVR2A, ACVR2B, ACVRL1, ADAR, ADCYAP1R1, ADIPOR1, ADIPOR2, ADM, ADM2, ADRB1, ADRB2, ADRM1, AEN, AGER, AGRP, AGT, AGTR1, AHNAK, AIMP1, AKT1, AKT2, AKT3, ALB, AMH, AMHR2, ANGPT1, ANGPT4, ANGPTL1, ANGPTL2, ANGPTL3, ANGPTL4, ANGPTL5, ANGPTL6, ANGPTL7, ANXA6, AP3B1, APLN, APLNR, APOBEC3A, APOBEC3C, APOBEC3F, APOBEC3G, APOBEC3H, APOD, APOH, APOM, AQP9, AR, ARAF, AREG, ARG2, ARRB1, ARTN, AVPR1A, AVPR1B, AVPR2, AZGP1, AZU1, B2M, BACH2, BCL10, BCL3, BDNF, BECN1, BID, BIRC5, BLNK, BMP1, BMP2, BMP3, BMP4, BMP5, BMP6, BMP7, BMP8A, BMP8B, BMPR1A, BMPR1B, BMPR2, BPHL, BPI, BPIFB1, BPIFB2, BPIFB4, BPIFC, BRAF, BRD8, BST2, BTC, BTK, C3, C3AR1, C5, C5AR1, C5AR2, C8G, CACYBP, CALCA, CALCB, CALCR, CALCRL, CALR, CAMP, CANX, CARD11, CASP3, CAT, CBL, CBLB, CBLC, CCK, CCL13, CCL14, CCL17, CCL18, CCL19, CCL2, CCL20, CCL22, CCL23, CCL24, CCL25, CCL26, CCL28, CCL3, CCL3L3, CCL4, CCL4L1, CCL5, CCL7, CCL8, CCR1, CCR10, CCR3, CCR4, CCR5, CCR6, CCR7, CCR8, CCR9, CCRL2, CD14, CD19, CD1C, CD1D, CD1E, CD209, CD22, CD244, CD247, CD28, CD320, CD3D, CD3E, CD3G, CD4, CD40, CD40LG, CD48, CD70, CD72, CD74, CD79A, CD79B, CD81, CD86, CD8A, CD8B, CDC42, CDH1, CDK4, CDNF, CELA1, CER1, CETP, CGA, CGB7, CHGA, CHGB, CHIT1, CHP1, CHP2, CHUK, CIITA, CKLF, CLCF1, CLDN4, CLEC11A, CMKLR1, CMTM1, CMTM2, CMTM3, CMTM4, CMTM5, CMTM6, CMTM7, CMTM8, CNTF, CNTFR, COLEC10, COLEC12, CORT, CR2, CRABP1, CRABP2, CREB1, CRH, CRHR1, CRHR2, CRIM1, CRIPTO, CRLF1, CRLF2, CRLF3, CSF1, CSF1R, CSF2RA, CSF2RB, CSF3, CSF3R, CSK, CSPG5, CSRP1, CTF1, CTLA4, CTSB, CTSL, CTSS, CX3CL1, CX3CR1, CXCL1, CXCL10, CXCL11, CXCL12, CXCL13, CXCL14, CXCL16, CXCL2, CXCL3, CXCL5, CXCL6, CXCL8, CXCL9, CXCR1, CXCR2, CXCR3, CXCR4, CXCR6, CYBB, CYLD, CYSLTR1, CYSLTR2, DAXX, DCK, DDX17, DEFA3, DEFB124, DHX58, DKK1, DLL4, DMBT1, DUOX1, DUOX2, EBI3, ECD, EDN1, EDN3, EDNRA, EDNRB, EED, EGF, EGFR, EIF2AK2, ELANE, ELAVL1, ELN, ENDOU, ENG, EPGN, EPO, EPOR, ERAP1, ERAP2, EREG, ESM1, ESR1, ESR2, ESRRA, ESRRB, ESRRG, F2RL1, FABP12, FABP3, FABP4, FABP5, FABP6, FABP7, FAM3B, FAM3C, FAM3D, FAS, FASLG, FCER1G, FCGR2B, FCGR3A, FCGR3B, FCGRT, FCN2, FGF1, FGF10, FGF11, FGF12, FGF13, FGF14, FGF17, FGF18, FGF2, FGF20, FGF22, FGF5, FGF7, FGF8, FGF9, FGFR1, FGFR2, FGFR3, FGFR4, FGFRL1, FGR, FIGNL2, FLT1, FLT3, FLT3LG, FLT4, FOS, FPR1, FPR2, FURIN, FYN, GAL, GALR2, GALR3, GAST, GBP2, GCGR, GDF10, GDF11, GDF15, GDF3, GDF5, GDF6, GDF7, GDF9, GDNF, GFAP, GHR, GHRH, GHRHR, GHRL, GIPR, GLP1R, GLP2R, GMFB, GMFG, GNAI1, GNLY, GNRH1, GNRH2, GNRHR, GPER1, GPI, GPR17, GRAP2, GRB2, GREM1, GREM2, GRN, GRP, GSK3B, GUCA2A, GZMB, HAMP, HBEGF, HCK, HCST, HDAC1, HDGF, HFE, HGF, HLA-A, HLA-B, HLA-C, HLA-DMA, HLA-DMB, HLA-DOA, HLA-DOB, HLA-DPA1, HLA-DPB1, HLA-DQA1, HLA-DQA2, HLA-DQB1, HLA-DRA, HLA-DRB1, HLA-DRB5, HLA-E, HLA-F, HLA-G, HMGB1, HMOX1, HNF4A, HNF4G, HRAS, HSP90AA1, HSP90AB1, HSPA1A, HSPA1B, HSPA1L, HSPA2, HSPA4, HSPA5, HSPA6, HSPA8, HTR1A, HTR3A, HTR3B, ICAM1, ICAM2, ICOS, IDO1, IFI30, IFIH1, IFITM1, IFNAR1, IFNAR2, IFNE, IFNG, IFNGR1, IFNGR2, IFNLR1, IGF1, IGF1R, IGF2, IGF2R, IKBKB, IKBKE, IKBKG, IL10, IL10RA, IL10RB, IL11, IL11RA, IL12A, IL12RB1, IL12RB2, IL13, IL13RA1, IL13RA2, IL15, IL15RA, IL16, IL17B, IL17C, IL17D, IL17RA, IL17RB, IL17RC, IL17RD, IL17RE, IL18, IL18R1, IL18RAP, IL1A, IL1B, IL1R1, IL1R2, IL1RAP, IL1RN, IL20RA, IL20RB, IL21R, IL22RA1, IL23A, IL23R, IL24, IL25, IL27, IL27RA, IL2RA, IL2RB, IL2RG, IL31RA, IL32, IL33, IL33R, IL34, IL36B, IL36G, IL36R, IL36RN, IL37, IL3RA, IL4, IL4R, IL5, IL5RA, IL6, IL6R, IL6ST, IL7, IL7R, IL9R, ILK, INHA, INHBA, INHBB, INHBC, INHBE, INPP5D, INS-IGF2, INSL3, INSL5, INSR, IREB2, IRF1, IRF3, IRF5, IRF7, IRF9, ISG15, ISG20, ISG20L2, ITGAL, ITGAV, ITGB2, ITK, JAG1, JAG2, JAK1, JAK2, JUN, JUND, KCNH2, KDR, KIR2DL4, KIR2DS4, KIR3DL1, KITLG, KLKB1, KLRC1, KLRC2, KLRC3, KLRC4, KLRD1, KLRK1, KNG1, KRAS, LANCL1, LAT, LBP, LCK, LCN1, LCN10, LCN12, LCN15, LCN2, LCN6, LCN8, LCN9, LCNL1, LCP2, LEAP2, LEFTY1, LEFTY2, LEP, LEPR, LGMN, LGR4, LGR5, LGR6, LHB, LHCGR, LIF, LIFR, LILRB3, LIMS1, LMBR1, LMBR1L, LRP1, LRSAM1, LTA, LTB, LTB4R, LTB4R2, LTBP1, LTBP2, LTBP3, LTBP4, LTBR, LYN, LYZ, MALT1, MANF, MAP2K1, MAP2K2, MAP3K14, MAP3K8, MAPK1, MAPK14, MAPK3, MAPK8, MAPT, MARCO, MASP1, MASP2, MAVS, MC1R, MC4R, MCHR1, MCHR2, MDK, MET, MIA, MICA, MICB, MIF, MLN, MLNR, MMP12, MPL, MPO, MR1, MSR1, MSTN, MTNR1B, MUC4, MUC5AC, MX1, MX2, MYDGF, NAMPT, NCK1, NCK2, NCOR2, NCR1, NCR3, NDP, NDRG1, NEDD4, NENF, NEO1, NFAT5, NFATC1, NFATC2, NFATC3, NFATC4, NFKB1, NFKBIA, NFKBIB, NFKBIE, NFKBIZ, NFYA, NFYB, NFYC, NGF, NGFR, NLRX1, NMB, NMBR, NOD1, NOD2, NODAL, NOS1, NOS2, NOX1, NOX3, NOX4, NOX5, NPPA, NPPB, NPPC, NPR1, NPR3, NPY, NR0B1, NR0B2, NR1D1, NR1D2, NR1H2, NR1H3, NR1H4, NR1I2, NR1I3, NR2C1, NR2C2, NR2E1, NR2E3, NR2F1, NR2F2, NR2F6, NR3C1, NR3C2, NR4A1, NR4A2, NR4A3, NR5A1, NR5A2, NR6A1, NRAS, NRG1, NRG2, NRG3, NRG4, NRP1, NRP2, NRTN, NTF3, NTF4, NTS, NUDT6, OAS1, OASL, OBP2A, OBP2B, OGFR, OGN, OLR1, OPRD1, OPRK1, OPRL1, ORM1, ORM2, OSGIN1, OSM, OSMR, OSTN, OXT, PAEP, PAK1, PAK2, PAK3, PAK4, PAK6, PCSK1, PCSK2, PDCD1, PDF, PDGFA, PDGFB, PDGFC, PDGFD, PDGFRA, PDGFRB, PDGFRL, PDIA2, PDIA3, PDK1, PDYN, PENK, PF4, PF4V1, PGC, PGF, PGLYRP1, PGR, PGRMC2, PI15, PI3, PIK3CA, PIK3CB, PIK3CD, PIK3CG, PIK3R1, PIK3R2, PIK3R3, PIK3R5, PLA2G2A, PLAU, PLAUR, PLCG1, PLCG2, PLSCR1, PLTP, PLXNA1, PLXNA2, PLXNA3, PLXNA4, PLXNB1, PLXNB2, PLXNB3, PLXNC1, PLXND1, PMCH, PML, PMP2, PNOC, POMC, PPARA, PPARD, PPARG, PPBP, PPIA, PPP3CA, PPP3CB, PPP3CC, PPP3R1, PPP4C, PPY, PRDX1, PRDX2, PRF1, PRKCA, PRKCB, PRKCG, PRKCQ, PRL, PRLHR, PRLR, PROCR, PROK2, PRTN3, PSMB8, PSMC1, PSMC2, PSMC3, PSMC4, PSMC5, PSMC6, PSMD1, PSMD10, PSMD11, PSMD13, PSMD14, PSMD2, PSMD3, PSMD4, PSMD5, PSMD6, PSMD7, PSMD8, PSME1, PSME2, PSME3, PSPN, PTAFR, PTGDR, PTGDR2, PTGDS, PTGER1, PTGER2, PTGER3, PTGER4, PTGFR, PTGS2, PTH1R, PTH2R, PTHLH, PTK2, PTK2B, PTN, PTPN11, PTPN6, PTPRC, PTX3, PYY, QRFP, RABEP1, RABEP2, RAC1, RAC2, RAC3, RAET1E, RAET1G, RAET1L, RAF1, RARA, RARB, RARG, RASGRP1, RASGRP3, RBP1, RBP2, RBP4, RBP5, RBP7, RELA, RELB, RETN, RFX5, RFXANK, RFXAP, RHOA, RIGI, RLN1, RLN2, RNASE2, RNASE3, RNASE7, RNASEL, ROBO1, ROBO2, ROBO3, RORA, RORB, RORC, RSAD2, RXFP1, RXRA, RXRB, RXRG, S100A1, S100A10, S100A11, S100A12, S100A13, S100A14, S100A16, S100A2, S100A3, S100A5, S100A6, S100A7, S100A8, S100A9, S100B, S100P, S100Z, S1PR1, S1PR2, SAA1, SBDS, SCG2, SCGB3A1, SCT, SDC1, SDC2, SDC3, SDC4, SECTM1, SEMA3A, SEMA3B, SEMA3C, SEMA3D, SEMA3E, SEMA3F, SEMA3G, SEMA4A, SEMA4B, SEMA4C, SEMA4D, SEMA4F, SEMA4G, SEMA5A, SEMA5B, SEMA6A, SEMA6B, SEMA6C, SEMA6D, SEMA7A, SERPINA3, SERPIND1, SFTPA2, SFTPD, SH2D1A, SH2D1B, SH3BP2, SHC1, SHC2, SHC3, SHC4, SKIC2, SLC11A1, SLC22A17, SLC29A3, SLC40A1, SLIT1, SLIT2, SLPI, SOCS1, SOCS3, SOD1, SORT1, SOS1, SOS2, SP1, SPINK5, SPP1, SRC, SST, SSTR1, SSTR2, SSTR5, STAB2, STAT1, STAT3, STC1, STC2, SYK, SYTL1, TAC1, TACR1, TANK, TAP1, TAP2, TAPBP, TAPBPL, TBK1, TCF7L2, TEC, TEK, TFR2, TFRC, TG, TGFA, TGFB1, TGFB2, TGFB3, TGFBR1, TGFBR2, TGFBR3, THBS1, THPO, THRA, THRB, TIE1, TINAGL1, TK2, TLR1, TLR2, TLR3, TLR4, TLR7, TLR8, TMPRSS6, TMSB10, TMSB15A, TMSB15B, TMSB4X, TMSB4Y, TNC, TNF, TNFAIP3, TNFRSF10A, TNFRSF10B, TNFRSF10C, TNFRSF10D, TNFRSF11A, TNFRSF11B, TNFRSF12A, TNFRSF13B, TNFRSF13C, TNFRSF14, TNFRSF17, TNFRSF18, TNFRSF19, TNFRSF1A, TNFRSF1B, TNFRSF21, TNFRSF25, TNFRSF4, TNFRSF8, TNFRSF9, TNFSF10, TNFSF11, TNFSF12, TNFSF13, TNFSF13B, TNFSF14, TNFSF15, TNFSF18, TNFSF4, TNFSF8, TNFSF9, TOR2A, TPM2, TPT1, TRAF3, TRIM22, TRIM27, TRIM5, TRPC4AP, TSHR, TSLP, TUBB3, TXK, TXLNA, TYK2, TYMP, TYROBP, UBR1, UBXN1, UCN, UCN2, ULBP1, ULBP2, ULBP3, UMODL1, UNC93B1, UTS2, UTS2B, VAV1, VAV2, VAV3, VCAM1, VDR, VEGFA, VEGFB, VEGFC, VGF, VIM, VIP, VIPR1, VIPR2, VTN, WFDC2, WFIKKN1, WNT5A, XCL1, XCL2, XCR1, ZAP70, ZC3HAV1, ZC3HAV1L, ZYX
Column: Table_2.xlsx-Table_S1-Supplementary_Table_1_The_total_787_immune-related-lncRNAs
Caption: Click here for additional data file

Paper: PMC9412749
